Paper: PMC4313870
Gene lists read by software from the paper's tables and supplementary files (Rummagene). Names were converted to human gene symbols, whatever the organism studied; row order is not kept.

Column: v1.xml-Table_3-Unnamed_1; v1.xml-Table_4-Unnamed_1
Genes (6): DNMT3A MGMT DNMT3L CBS MTHFS GSTM4
